Paper: PMC12425526
Gene lists read by software from the paper's tables and supplementary files (Rummagene). Names were converted to human gene symbols, whatever the organism studied; row order is not kept.

Column: NarraJ-5-e1578.nxml-Table_2-Gene_symbol
Genes (9): ANAPC1, CCNE1, CDC7, CDK4, MCM3, MCM7, SKP2, TFDP1, TP53
